Paper: PMC12554102
Gene lists read by software from the paper's tables and supplementary files (Rummagene). Names were converted to human gene symbols, whatever the organism studied; row order is not kept.

Column: mmc1.pdf-0-ANTIGEN; mmc2.pdf-10-ANTIGEN
Genes (16): CCR7 CD19 CD4 CD40 CD69 CD80 CD86 CD8A CTLA4 ENTPD1 FOXP3 IKZF2 IL7R ITGAX PRDM1 PTPRC
